Source: Rummagene, which extracts columns of genes from supplementary tables. Genes are given as human symbols even where the study used another organism, and not in the table's order.

Genes (13): SMARCB1 TFE3 ALK PMEL SDHB KIT PAX8 TFEB AMACR FH MME CA9 KRT7
Column: 41746_2026_3134_MOESM1_ESM.pdf-1-Antibody

Paper: PMC13809131
